Paper: PMC9630743
Source: Rummagene, which extracts columns of genes from supplementary tables. Genes are given as human symbols even where the study used another organism, and not in the table's order.

Column: DataSheet_1.docx-1-Gene_name; DataSheet_1.docx-2-Gene_name
Caption: in this study were chosen according to the inclusion and exclusion criteria summarized in **Supplementary Figure 1**  Click here for additional data file
Genes (17): CCN5, DEFB1, AGR2, FZD7, C7, PDLIM3, CFH, FABP4, LY96, PTGIS, JCHAIN, PPM1H, CLDN3, CLDN10, CCL2, CHL1, GALNT4
